Paper: PMC10034469
Source: Rummagene, which extracts columns of genes from supplementary tables. Genes are given as human symbols even where the study used another organism, and not in the table's order.

Column: mmc4.xlsx-Supplementary_data_4_1-Unnamed_2
Caption: data preprocessing and protein identification, a total 211 DEPs were identified (Figure S3A and **Data S4.1**)  Data S4. Differentially expressed proteins and metabolites, related to Figure 4
Genes (204): A2M, ACAN, ADAMDEC1, ADGRG6, ADIPOQ, AFP, AGT, AHSP, ALDOB, APOA4, APOC1, APOC3, APOC4, APOE, APOF, APOL1, APOM, ASGR2, AZGP1, B2M, BASP1, BST1, C2, C4A, C4B, C9, CALD1, CALR, CAP1, CAVIN2, CD109, CD44, CD93, CDH13, CDH2, CDH6, CES1, CFAP54, CFHR1, CFHR2, CFHR3, CFHR4, CFHR5, CFL1, CFP, CGGBP1, CLEC3B, CNDP1, CNTN1, COL11A2, COL12A1, COL18A1, COL1A1, COL1A2, COL2A1, COL3A1, COL6A1, COMP, CPQ, CR2, CRISP3, CRP, CTSA, CTSD, CTSZ, DAG1, DBH, DSG2, ENO1, ERAP1, ERP44, EXTL2, FABP5, FAH, FAP, FCGR3A, FCGR3B, FERMT3, FETUB, FGA, FGB, FGFR1, FGG, FGL1, FGL2, FLNA, FLT4, FMOD, FN1, FUCA1, FUCA2, GAPDH, GGH, GOLM1, GPI, GRN, H2AC4, HBG2, HEG1, HLA-B, HLA-C, HPR, HPSE, HRG, HSP90AA1, HSPA8, ICAM2, IGF2, IGFALS, IGFBP3, IGFBP5, IGFBP6, IGLL5, INHBC, ITGA2, ITGA2B, ITIH1, ITIH2, LAMB1, LBP, LCN2, LDHA, LGALS3BP, LPA, LRG1, LRP1, LSAMP, LTA4H, LTBP1, LTF, MAN1A1, MANBA, MARCO, MEGF8, MSN, MTPN, NAGLU, NCAM1, NCAM2, NID1, NID2, NOTCH2, NOTCH3, OAF, OGN, OIT3, ORM1, ORM2, PCOLCE, PCSK9, PDLIM1, PF4, PFN1, PGK1, PGLYRP1, PI16, PON3, POSTN, PPIA, PPIB, PRG2, PRG4, PRKCSH, PROCR, PTGDS, PTPRF, RBP4, RNASE1, SAA1, SAA2, SAA2-SAA4, SERPINA1, SERPINA3, SERPINA5, SERPIND1, SERPING1, SFTPB, SH3BGRL3, SLC38A10, SPP1, SPP2, SSC5D, TAGLN2, TGFBI, TGFBR3, THBS1, THBS4, TKT, TLN1, TMSB4X, TNC, TNXB, TPI1, TPM4, TREML1, TTN, TTR, TUBA1B, VASP, VCL, VEPH1, VWF, ZNF511-PRAP1, ZYX
